Paper: PMC11743460
Source: Rummagene, which extracts columns of genes from supplementary tables. Genes are given as human symbols even where the study used another organism, and not in the table's order.

Column: fimmu-15-1468969.nxml-Table_1-Protein
Genes (19): AGRN, CD5L, CIRBP, CRP, DNAJB6, FAM91A1, FCGR3B, HLA-A, KEL, LBP, MBL2, MPRIP, NDUFB6, QPCT, SHBG, SPSB4, SRGN, TAGLN3, TERT

Column: fimmu-15-1468969.nxml-Table_2-Protein
Genes (10): APOC2, CKM, LPA, MBP, PPP1R14A, S100A6, SAA1, TRAP1, TTN, TTR
